Paper: PMC6321141
Gene lists read by software from the paper's tables and supplementary files (Rummagene). Names were converted to human gene symbols, whatever the organism studied; row order is not kept.

Column: pharmaceutics-10-00243.nxml--Batch
Caption: and f2 (Equation (2)) were obtained from the results of dissolution profiles, summarized in **Table 3**  Responses of the 32 factorial designX 1F1F2F3F4F5F6F7F8F9RE
Genes (7): F2, F5, F9, ATP5PF, F7, F8, F3
